Paper: PMC12381238
Source: Rummagene, which extracts columns of genes from supplementary tables. Genes are given as human symbols even where the study used another organism, and not in the table's order.

Column: 41467_2025_Article_62722.nxml-Table_5-Enzyme; 41467_2025_62722_MOESM7_ESM.xlsx-Table_5-Enzyme
Genes (16): AKT1, AXL, CDK9, CLK4, CSNK1E, FLT3, HIPK2, IRAK1, JAK2, KIT, MAP4K2, MAPK1, MERTK, NEK2, NTRK1, SLK

Column: 41467_2025_62722_MOESM3_ESM.csv--Name; 41467_2025_62722_MOESM7_ESM.xlsx-Figure_4b_Gatekeeper_assignment-Gene_Symbol
Genes (344): AAK1, ABL2, ACVR1, ACVR1B, ACVR2A, ACVR2B, ACVRL1, AKT1, AKT2, AKT3, ALK, ANKK1, AURKA, AURKB, AURKC, AXL, BLK, BMP2K, BMPR1A, BMPR1B, BMPR2, BMX, BRAF, BRSK1, BRSK2, BTK, BUB1, CAMK1, CAMK1D, CAMK1G, CAMK2A, CAMK2B, CAMK2D, CAMK2G, CAMK4, CAMKK1, CAMKK2, CASK, CDC42BPA, CDC42BPB, CDC42BPG, CDK11B, CDK13, CDK14, CDK15, CDK16, CDK17, CDK18, CDK2, CDK3, CDK4, CDK5, CDK7, CDK8, CDK9, CDKL1, CDKL2, CDKL3, CDKL5, CHEK1, CHEK2, CHUK, CILK1, CIT, CLK1, CLK2, CLK3, CLK4, COQ8A, COQ8B, CSF1R, CSK, CSNK1A1, CSNK1A1L, CSNK1D, CSNK1E, CSNK1G1, CSNK1G2, CSNK1G3, CSNK2A1, CSNK2A2, DAPK1, DAPK2, DAPK3, DCLK1, DCLK2, DCLK3, DDR1, DDR2, DMPK, DSTYK, DYRK1A, DYRK1B, DYRK2, EGFR, EIF2AK2, EPHA1, EPHA2, EPHA3, EPHA4, EPHA5, EPHA6, EPHA7, EPHA8, EPHB1, EPHB2, EPHB3, EPHB4, EPHB6, ERBB2, ERBB3, ERBB4, ERN1, FER, FES, FGFR1, FGFR2, FGFR3, FGFR4, FGR, FLT1, FLT3, FLT4, FRK, FYN, GAK, GRK1, GRK2, GRK3, GRK4, GRK7, GSK3A, GSK3B, HASPIN, HCK, HIPK1, HIPK2, HIPK3, HIPK4, HUNK, IGF1R, IKBKB, IKBKE, INSR, INSRR, IRAK1, IRAK3, IRAK4, ITK, KDR, KIT, LCK, LRRK2, LTK, LYN, MAK, MAP2K1, MAP2K2, MAP2K3, MAP2K4, MAP2K5, MAP2K6, MAP2K7, MAP3K1, MAP3K10, MAP3K11, MAP3K13, MAP3K15, MAP3K19, MAP3K2, MAP3K20, MAP3K3, MAP3K4, MAP3K5, MAP3K6, MAP3K9, MAP4K1, MAP4K2, MAP4K3, MAP4K4, MAP4K5, MAPK1, MAPK10, MAPK15, MAPK3, MAPK7, MAPK8, MAPK9, MAPKAPK2, MAPKAPK5, MARK1, MARK2, MARK3, MARK4, MAST1, MATK, MELK, MERTK, MET, MINK1, MKNK1, MKNK2, MST1, MST1R, MTOR, MUSK, MYLK, MYLK2, MYLK4, MYO3A, MYO3B, NEK1, NEK10, NEK11, NEK2, NEK3, NEK4, NEK5, NEK6, NEK7, NEK9, NIM1K, NLK, NTRK1, NTRK2, NTRK3, NUAK1, NUAK2, OSR1, PAK1, PAK2, PAK3, PAK4, PAK6, PDGFRA, PDGFRB, PDPK1, PHKG1, PHKG2, PI4KB, PIK3C2B, PIK3C2G, PIK3C3, PIK3CA, PIK3CB, PIK3CD, PIK3CG, PIM1, PIM2, PIM3, PKMYT1, PKN1, PKN2, PLK1, PLK2, PLK3, PLK4, PRKCD, PRKCE, PRKCH, PRKCI, PRKCQ, PRKD1, PRKD2, PRKD3, PRKG1, PRKG2, PRKX, PTK2, PTK2B, PTK6, RAF1, RET, RIOK1, RIOK2, RIOK3, RIPK1, RIPK2, RIPK4, ROCK1, ROCK2, ROS1, RPS6KB1, SBK1, SGK1, SGK2, SGK3, SIK2, SIK3, SLK, SNRK, SRC, SRMS, SRPK1, SRPK2, SRPK3, STK16, STK17A, STK17B, STK24, STK25, STK26, STK3, STK32A, STK32B, STK32C, STK33, STK35, STK36, STK38L, STK39, SYK, TAOK1, TAOK2, TAOK3, TBK1, TEC, TEK, TESK1, TGFBR1, TGFBR2, TIE1, TLK1, TLK2, TNIK, TNK1, TNK2, TNNI3K, TSSK1B, TSSK3, TTK, TXK, TYRO3, ULK1, ULK2, ULK3, VRK2, WEE1, WEE2, WNK1, WNK2, WNK3, WNK4, ZAP70

Column: 41467_2025_62722_MOESM4_ESM.csv--Unnamed_0; 41467_2025_62722_MOESM7_ESM.xlsx-Figure_4b_raw_ScanMax-Compound
Genes (356): AAK1, ABL2, ACVR1, ACVR1B, ACVR2A, ACVR2B, ACVRL1, AKT1, AKT2, AKT3, ALK, ANKK1, AURKA, AURKB, AURKC, AXL, BLK, BMP2K, BMPR1A, BMPR1B, BMPR2, BMX, BRAF, BRSK1, BRSK2, BTK, BUB1, CAMK1, CAMK1D, CAMK1G, CAMK2A, CAMK2B, CAMK2D, CAMK2G, CAMK4, CAMKK1, CAMKK2, CASK, CDC42BPA, CDC42BPB, CDC42BPG, CDK11A, CDK11B, CDK13, CDK14, CDK15, CDK16, CDK17, CDK18, CDK2, CDK3, CDK4, CDK5, CDK7, CDK8, CDK9, CDKL1, CDKL2, CDKL3, CDKL5, CHEK1, CHEK2, CHUK, CILK1, CIT, CLK1, CLK2, CLK3, CLK4, COQ8A, COQ8B, CSF1R, CSK, CSNK1A1, CSNK1A1L, CSNK1D, CSNK1E, CSNK1G1, CSNK1G2, CSNK1G3, CSNK2A1, CSNK2A2, DAPK1, DAPK2, DAPK3, DCLK1, DCLK2, DCLK3, DDR1, DDR2, DMPK, DSTYK, DYRK1A, DYRK1B, DYRK2, EGFR, EIF2AK2, EPHA1, EPHA2, EPHA3, EPHA4, EPHA5, EPHA6, EPHA7, EPHA8, EPHB1, EPHB2, EPHB3, EPHB4, EPHB6, ERBB2, ERBB3, ERBB4, FER, FES, FGFR1, FGFR2, FGFR3, FGFR4, FGR, FLT1, FLT3, FLT4, FRK, FYN, GAK, GRK1, GRK2, GRK3, GRK4, GRK7, GSK3A, GSK3B, HASPIN, HCK, HIPK1, HIPK2, HIPK3, HIPK4, HUNK, IGF1R, IKBKB, IKBKE, INSR, INSRR, IRAK1, IRAK3, IRAK4, ITK, KDR, KIT, LATS1, LATS2, LCK, LIMK1, LIMK2, LRRK2, LTK, LYN, MAK, MAP2K1, MAP2K2, MAP2K3, MAP2K4, MAP2K5, MAP2K6, MAP2K7, MAP3K1, MAP3K10, MAP3K11, MAP3K13, MAP3K15, MAP3K19, MAP3K2, MAP3K20, MAP3K3, MAP3K4, MAP3K5, MAP3K6, MAP3K9, MAP4K1, MAP4K2, MAP4K3, MAP4K4, MAP4K5, MAPK1, MAPK10, MAPK15, MAPK3, MAPK7, MAPK8, MAPK9, MAPKAPK2, MAPKAPK5, MARK1, MARK2, MARK3, MARK4, MAST1, MATK, MELK, MERTK, MET, MINK1, MKNK1, MKNK2, MST1, MST1R, MTOR, MUSK, MYLK, MYLK2, MYLK4, MYO3A, MYO3B, NEK1, NEK10, NEK11, NEK2, NEK3, NEK4, NEK5, NEK6, NEK7, NEK9, NIM1K, NLK, NTRK1, NTRK2, NTRK3, NUAK1, NUAK2, OSR1, PAK1, PAK2, PAK3, PAK4, PAK5, PAK6, PDGFRA, PDGFRB, PDPK1, PHKG1, PHKG2, PI4KB, PIK3C2B, PIK3C2G, PIK3C3, PIK3CA, PIK3CB, PIK3CD, PIK3CG, PIKFYVE, PIM1, PIM2, PIM3, PIP4K2B, PIP4K2C, PIP5K1A, PIP5K1C, PKMYT1, PKN1, PKN2, PLK1, PLK2, PLK3, PLK4, PRKCD, PRKCE, PRKCH, PRKCI, PRKCQ, PRKD1, PRKD2, PRKD3, PRKG1, PRKG2, PRKX, PTK2, PTK2B, PTK6, RAF1, RET, RIOK1, RIOK2, RIOK3, RIPK1, RIPK2, RIPK4, ROCK1, ROCK2, ROS1, RPS6KB1, SBK1, SGK1, SGK2, SGK3, SIK2, SIK3, SLK, SNRK, SRC, SRMS, SRPK1, SRPK2, SRPK3, STK10, STK11, STK16, STK17A, STK17B, STK24, STK25, STK26, STK3, STK32A, STK32B, STK32C, STK33, STK35, STK36, STK38L, STK39, SYK, TAOK1, TAOK2, TAOK3, TBK1, TEC, TEK, TESK1, TGFBR1, TGFBR2, TIE1, TLK1, TLK2, TNIK, TNK1, TNK2, TNNI3K, TSSK1B, TSSK3, TTK, TXK, TYRO3, ULK1, ULK2, ULK3, VRK2, WEE1, WEE2, WNK1, WNK2, WNK3, WNK4, ZAP70
